Paper: PMC11197352
Gene lists read by software from the paper's tables and supplementary files (Rummagene). Names were converted to human gene symbols, whatever the organism studied; row order is not kept.

Column: 12864_2024_Article_10534.nxml-Table_1-Protein; 12864_2024_10534_MOESM10_ESM.xlsx-Sheet1-Supplemental_Table_S9_Autodock_results; 12864_2024_10534_MOESM11_ESM.xlsx-PLIP_Interaction-Supplemental_Table_S10_PLIP_Interaction
Genes (12): SCD HIF1A ALOX5 GSK3B TTPA AR PARP1 MAPK1 KDM5A ABCC1 CTSB TGFBR1

Column: 12864_2024_10534_MOESM3_ESM.xlsx-Target_Genes_for_Laduviglusib-Supplemental_Table_S2_Target_Genes_for_Laduviglusib
Genes (588): GSTZ1 CSNK2A1 RAC1 XIAP NTRK3 PSEN2 AURKB DCK CDK4 MTHFD1 FGR RNASE4 SIRT5 ADORA3 BMP7 TPH1 LYZ FGG ADORA1 VDR IL2 PDE2A ATOX1 PPARA PGF ACE2 DDX39B MAPK1 RNASE2 GART ZAP70 ENPP1 BPI TAAR1 STK3 HCRTR2 S100A9 SLC6A2 EPHA2 ADORA2B APH1A MET PTK2 SLC6A5 PMS2 DOT1L PLA2G2A RARA SULT1E1 APH1B AVPR1A IVD PAK6 MMP9 GRM5 PTPN1 ABCB1 PLAT BLM FPR2 CDA CDK6 NOS2 DUT MAOA MDM2 PKLR NR1H2 BCL2L1 NMNAT3 TGFBR2 RPS6KB1 CYP2C9 TERT CRYZ LIMK2 SLC2A3 KLK7 HDAC3 P2RX4 CDK7 FKBP1B HAGH TNIK LDHA CASP1 SDS MAN1B1 KCNA5 PLA2G10 ICAM2 BLVRB B3GAT1 SELP INSR HSD17B11 TYK2 FAAH UCK2 CCNH MMP16 PTPN11 ITPKA NNT TGFBR1 ST14 QPCTL APLNR ITK SRM TREM1 HPN ADAM33 MAP3K8 RND3 DHODH HMGCR CTSS FGFR2 DTYMK CLPP CTNNA1 PTGS1 LTA4H NCSTN CCNT1 CDC25B IDH1 QPCT CTSK CRABP2 AR ACP3 PYGL PSMB9 CBR1 DPP9 CCL5 SYK GPI CLEC4M MIF HCK TPI1 CCNB2 APRT ADAMTS4 AVPR2 FCAR TK1 EEA1 AMY1B SLC29A1 FABP6 HSPA1B F11 CDC42 SULT2B1 REG1A NAMPT ESRRG SLC2A1 PHF8 GALE NQO1 SPR METAP2 ATAD2 CTSD CA5A MAPK10 PDE3B DCXR HSD17B10 HDAC9 HDAC6 HNMT PDK2 FHIT TDP2 YARS1 ALOX12 IMPDH2 ENPP2 CYP2C8 MAP2K1 NR1H4 CCKBR RORC HCRTR1 RHEB TRAPPC3 KMT5A SLC6A9 DUSP3 HRAS NT5M GRM4 CSNK1G2 TGM3 CXCR4 MCL1 CD209 HSD11B1 CCNB3 CTSF AURKA HDAC7 KDM5A BAD CHUK FABP7 PAPSS1 GCDH BIRC7 FFAR4 MC4R AMY2A BDKRB1 CDC25C MMP1 MAPKAPK2 BHMT GSR UAP1 WEE1 CSK MME ARHGAP1 RARB GC SULT2A1 NPR3 RORA GLS CSNK2A2 GM2A SETD7 PIK3R1 TTR HDAC2 TTK GLRA1 TBXA2R CSNK1E HDAC8 RAB5A FLT1 ITGAL ABO XDH IMPDH1 FPR1 PGR HDAC11 FNTA ALAD DHFR GRB2 AZGP1 MAOB PSENEN SEC14L2 DPP8 NFKB1 AKT1 AHCY APEX1 TOP1 NR1I2 GPR119 PDE11A RAB11A GSTT2B KDR ERI1 KLF5 NT5E NNMT LGALS3 JAK2 AKR1B1 IRAK1 PDE5A TYMS CASP7 TGM2 HDAC10 OAT C5AR1 ATG4B SERPINA1 DPEP1 GMPR KYAT1 F13A1 ME2 ERBB2 ABCG2 AMD1 NOX1 PDE3A CNR1 REN F7 STAT1 ATIC SCN3A SCD PPCDC IMPA1 PRKCQ PTGS2 ELANE TRPM8 RAN HSP90AA1 KCNH2 ITGB3 RHOA RBP4 TMPRSS6 MMP2 THRB GBA1 HMOX1 SLC1A1 CPT1A APAF1 HK1 GSTM2 FKBP1A GPR6 SOD2 HNF4G AKR1C3 SLC9A1 CES1 CTSL AKR1C1 F10 AGTR1 SELE TPSB2 DPP7 ARF4 TAP1 OTC SHBG CHIT1 ALDOA TTPA NQO2 ITGAV LSS CCNB1 LGALS2 IGF1R PTAFR FABP3 WAS GPR55 F2 CTSV ALOX5 ALDH2 DRD1 CDK5R1 SORD BST1 EIF4E ESRRA NR1H3 JAK3 RAB9A WARS1 PLK1 MMP13 GSTO1 KDM1A PCK1 PDE4D ACE MAPK8 CDK9 PDE4C RFK GSTM1 GRK2 TOP2A CYP26A1 PYGM HRH4 ALPL EGLN1 PSEN1 HTR7 GSTA1 HPRT1 SLC1A3 MMP8 RARG PTGES HDAC5 FOLH1 CCNE1 ADH1C PNMT PPP1CC ACAT1 LCK NOS1 NR3C2 CHRM5 CTSG BAG1 HINT1 METAP1 PDE4B C1R KIT MKNK2 FABP5 ADAM17 PSMB1 ITGB1 LDHB CCNA2 PIM1 BRD2 GP1BA PCMT1 PRKDC ARG2 CSNK1D PDE4A ICMT ADH5 ACADM ARSA BTK MMP3 ADRB1 ACACB AGXT AKR1C2 TRDMT1 FASN ANXA5 ALB SRC CARM1 GPBAR1 STK17B CA1 TRPV1 NLK PIK3CG TYMP CRAT CMA1 HTR2C AVPR1B IGF1 IDO1 DYRK1A PROCR LCN2 GLO1 CXCR6 HSP90AB1 PNP DCUN1D1 GPR35 CDK1 SULT1A1 TNNC1 CYP19A1 GLTP GSTA3 CFD FECH PAH FGFR1 BACE2 HSPA8 NME1-NME2 GMPR2 PRKACA CACNA1H EPHX2 PPIA DPP4 KLKB1 MAPK14 CCR6 GRPR HSD17B1 NR1I3 RXRA ERBB4 PPARD ADK DAPK1 GSK3A TACR3 HADH HIF1A PSAP FDPS PIK3CD PDPK1 PADI4 ADAMTS5 PRCP ABCC1 PCTP ABL1 SLC6A4 CA2 GNPDA1 CPT1B ANG MMP12 MAPK11 GSK3B ADORA2A TEK DCPS PPP5C MMP7 MTAP KIF11 ACHE NOS3 CD1A BCAT2 RXRB HEXB GRIA2 RORB NFE2L2 CREBBP PITPNA SHMT1 FABP4 NR3C1 CFB EGFR FKBP3 PTGER1 THRA ADH1B CCL24 ARL5A PLAU TGFB2 NMNAT1 CETP TNKS2 AK1 PSMB2 CALCRL IL23R GSTP1 KAT2B CASP3 BACE1 ESR1 EPHB4 CTSB MAPK12 AKT2 CLK1 ARG1 QRFPR GCK NTRK1 CDK2 RAP2A CHEK1 ADAM10 PPARG PARP1 ISG20 HDAC4 MCHR1 PLEKHA4

Column: 12864_2024_10534_MOESM3_ESM.xlsx-PharmMapper-Target_Genes_for_Laduviglusib_according_to_PharmMapper
Genes (388): CCL5 ACADM BPI ITPKA ELANE ADAM33 HMGCR RAN LSS GCK METAP1 CDA NR3C2 IVD SYK TYMP PARP1 ATOX1 WAS ITGAL CASP1 NR1H4 BACE1 NME1-NME2 SELP PIK3R1 MAOB SPR CCNA2 DAPK1 TAP1 RAB9A CCNT1 RAP2A GM2A ZAP70 GRB2 REN DCK NOS3 FKBP1A PLAT ICAM2 NMNAT3 ADH1C DTYMK PCMT1 SERPINA1 EPHX2 ADAMTS4 PPP5C MAOA MMP12 TPI1 AMY1B PKLR FCAR TK1 ALDOA PTPN1 RND3 JAK2 EIF4E HK1 EGFR MAN1B1 SHBG HPRT1 PCTP RFK HDAC8 NR1I3 CHEK1 GC SULT2A1 TRAPPC3 DHODH PPIA GALE S100A9 WARS1 TREM1 HRAS RXRA BCAT2 MME PNP GNPDA1 FGFR2 NR3C1 PAH SHMT1 MMP1 LYZ CD209 RAC1 STAT1 GSTZ1 LDHB ERI1 LGALS2 LTA4H GSTM1 ABO PIM1 TGFBR1 CYP19A1 PTPN11 RARB CASP7 FKBP3 NQO1 SULT2B1 TTR DCPS FKBP1B RAB5A MAPK14 CCL24 MMP8 MAPK12 GBA1 ITK MDM2 PDE5A KAT2B ALDH2 DPEP1 FNTA CTNNA1 ATIC APRT QPCT RBP4 HSPA1B FDPS ESR1 CLEC4M GPI OAT IGF1 CES1 BTK IGF1R CD1A ABL1 DCXR THRB PIK3CG GART HMOX1 CASP3 BAG1 CA1 CMA1 MAPK10 NMNAT1 LCN2 CBR1 FOLH1 NR1I2 IL2 CDK5R1 MMP3 GSR MIF AK1 PDK2 THRA GSTP1 ALAD MMP16 GCDH ADORA2A ESRRG PPARA B3GAT1 PLK1 RXRB RORA C1R FABP4 RAB11A SIRT5 KMT5A HSPA8 TGM2 PPP1CC PITPNA TRDMT1 PAPSS1 CSNK2A1 TPH1 MMP2 ERBB4 DPP4 DUT CLK1 PLA2G10 YARS1 RNASE4 HSP90AA1 KIT CTSL REG1A CTSG HSP90AB1 PCK1 AKT1 ARG1 PAK6 BCL2L1 AKR1B1 EPHA2 LCK SDS TEK BIRC7 PROCR DDX39B MAP2K1 GSTT2B KYAT1 BMP7 METAP2 MMP13 CRAT CDC42 MTHFD1 JAK3 NOS2 GMPR CLPP CYP2C9 PDE3B MET AURKA AR OTC GSTA3 F10 PDE4B HEXB TGFB2 DHFR NT5M RHOA AZGP1 SEC14L2 TNNC1 PRKCQ CTSS PDPK1 NR1H3 F11 CFB HNF4G ARL5A RNASE2 SRM RARA KDR TGM3 ANG CDK2 AKT2 ADK IMPA1 CYP2C8 MMP7 CTSD AHCY GSTM2 PTK2 ARSA MAPKAPK2 CSNK1G2 CTSK BST1 PLA2G2A ACE2 HSD17B1 PPARG CFD HNMT PLAU AKR1C3 MAPK1 FECH PPARD ANXA5 APAF1 EEA1 NQO2 CRABP2 GSTA1 SELE GMPR2 ISG20 AMD1 HSD17B11 FABP6 F7 SOD2 VDR GSK3B PDE4D NR1H2 SULT1A1 F2 CDK7 BHMT ADAM17 ADH1B PGR NNT MMP9 HINT1 EPHB4 CTSF SORD AMY2A PPCDC SRC FGG ACP3 TGFBR2 PGF KIF11 GLTP GSTO1 ST14 BLVRB PNMT CTSV INSR HAGH MTAP TTPA MAPK8 CHIT1 ARG2 UCK2 ACAT1 NPR3 RHEB UAP1 AGXT FABP7 ESRRA ARF4 ALB ACE CDK6 RARG HCK PLEKHA4 GP1BA TPSB2 GLO1 PMS2 SETD7 PSAP ARHGAP1 CA2 IMPDH2 HADH AKR1C2 AKR1C1 SULT1E1 HSD11B1 LGALS3 DOT1L FABP5 ME2 CSK FABP3 CTSB PYGL PADI4 FHIT ADH5 FGFR1 TYMS CRYZ XIAP HPN IMPDH1

Column: 12864_2024_10534_MOESM3_ESM.xlsx-SuperPred-Target_Genes_for_Laduviglusib_according_to_SuperPred
Genes (182): STK3 PPARD SLC6A2 SLC6A4 DHFR IRAK1 HSD11B1 SCN3A AR GRIA2 PTGES ADORA2B GRM5 TMPRSS6 PTPN11 DPP4 ADORA1 NLK SLC1A3 PTPN1 DPP7 ITGB3 EGLN1 AVPR1B NFE2L2 ADAM10 ENPP1 HDAC3 PDE2A CA5A CXCR6 BRD2 PTGER1 TBXA2R MC4R PRCP F13A1 IDO1 TERT CDC25C MAPK10 DOT1L APLNR NTRK3 PHF8 NOS3 F11 P2RX4 NOS1 HTR2C ICMT DCUN1D1 GSK3B HTR7 PSMB9 PSMB1 CXCR4 MCL1 KCNA5 KLF5 MCHR1 GLRA1 TDP2 FFAR4 NT5E SLC2A1 SLC6A5 CHUK CHEK1 HDAC4 FPR2 THRA XDH ABCG2 CCNE1 PDE4A CSNK2A2 PDE11A CACNA1H HDAC7 TYK2 HSD17B10 CSNK1D CDC25B FNTA CDK1 ALPL HDAC6 ABCB1 NOX1 SLC6A9 DYRK1A TNIK DUSP3 DPP9 RORC HDAC9 KLK7 CREBBP PIK3CG GPR35 NR1I2 BCAT2 GPR6 NFKB1 CTSL CDK9 AURKB GSK3A PRKDC ADRB1 CETP BACE1 NR1H4 HDAC2 GSTP1 MME ATAD2 PTGS2 GLO1 RORB HDAC8 CDK4 PDE3B ATG4B ELANE TOP1 KDM5A NOS2 GPR55 KCNH2 PNMT KDM1A CSNK1E PTGS1 QRFPR PSMB2 NNMT NR3C2 IL23R PLAT CARM1 DRD1 CLK1 FGR CHRM5 CPT1B FAAH ABCC1 STAT1 CDK7 CNR1 CTSD LDHA PDE4B ITGB1 C5AR1 HDAC5 FPR1 FASN SLC1A1 ACACB TYMS ENPP2 PDE5A APEX1 HIF1A KLKB1 SLC9A1 GLS SCD GPBAR1 IDH1 ALOX12 HRH4 PDE4D DPP8 HDAC11 HDAC10 BACE2 CDK2 CTSS

Column: 12864_2024_10534_MOESM3_ESM.xlsx-SwissTargetPrediction-Target_Genes_for_Laduviglusib_according_to_SwissTargetPrediction
Genes (112): CCNB3 CCNH GCK BACE1 ITK TNKS2 PRKACA NAMPT CDK6 FPR1 PIK3CD PDE4A IL2 PDE4B MMP1 MAP3K8 PDE5A PTAFR CCNE1 TRPM8 AVPR2 NOS2 MKNK2 WEE1 PDE4C CDK7 PDE3B CYP26A1 HCRTR1 GSK3B MMP2 PYGL AURKB CTSS CHEK1 PYGM PTPN1 IDH1 IDO1 PSEN2 CPT1A ITGB3 PDE3A SLC2A3 TAAR1 NTRK1 CCKBR QPCT MMP9 TOP2A LIMK2 APH1A BDKRB1 MAOA MDM2 MAOB NCSTN TERT CCNA2 BAD CCNT1 CCNB1 CSNK1D GRPR GRK2 ADORA3 CDK1 VDR ADAMTS5 HIF1A ITGAV F2 FPR2 NR3C2 FKBP1A GRM4 CYP19A1 PPIA QPCTL ACHE CDK9 SLC2A1 TRPV1 PSEN1 ERBB2 MAPKAPK2 MAPK11 HCRTR2 FLT1 APH1B SLC29A1 PDE4D STK17B CNR1 GPR119 MAPK1 PTGES EPHX2 CALCRL BLM CCNB2 TACR3 RPS6KB1 TTK AKT1 GSK3A CDK2 CFD AGTR1 ALOX5 AVPR1A PSENEN

Column: 12864_2024_10534_MOESM12_ESM.xlsx-Sheet1-Supplemental_Table_S11_Swissdock_results
Genes (11): CTSB TGFBR1 GSK3B MAPK1 SCD TTPA PARP1 ABCC1 AR HIF1A KDM5A
